Paper: PMC10966643
Source: Rummagene, which extracts columns of genes from supplementary tables. Genes are given as human symbols even where the study used another organism, and not in the table's order.

Column: ci3c02054.nxml-Table_1-target; ci3c02054.nxml-Table_2-target
Genes (14): BACE1, BTK, CDK2, EGFR, ELANE, IRAK4, MAPK1, MAPK14, MDM2, NQO1, PIM1, PPARA, SYK, TNK2
